Gene lists read by software from the paper's tables and supplementary files (Rummagene). Names were converted to human gene symbols, whatever the organism studied; row order is not kept.

Genes (17): ADGRG6, EGR2, FASN, HMGCR, IDI1, IGF1R, INSR, JUN, LGI4, MBP, MPZ, NAB1, NAB2, SCD, SOX10, SOX2, SREBF2
Column: v1.xml-Table_1-Gene_Name

Paper: PMC7067678
